Paper: PMC9901954
Source: Rummagene, which extracts columns of genes from supplementary tables. Genes are given as human symbols even where the study used another organism, and not in the table's order.

Column: medi-102-e32846-s002.xlsx-Sheet1-symbol
Genes (244): AARS1, ABAT, ACAT2, ACHE, ACTB, ADH1A, ADH1B, ADH1C, ADRA1A, ADRA1B, ADRA1D, ADRA2A, ADRA2B, ADRA2C, ADRB1, ADRB2, ADSS1, AGXT, AGXT2, AHCYL1, AKR1B1, AKR1C1, AKT1, ALAS2, ALDH1A1, ALDH2, ALDH5A1, ALOX5, AMD1, AMY2A, AOC3, APOA1, ARG1, ARG2, ARSI, ASNS, ATP2C1, BCAT1, BCHE, BCL2, BTK, CAD, CALM1, CASP3, CAT, CCND1, CD40, CD80, CD86, CDC25B, CDK4, CELA1, CHRM1, CHRM2, CHRM3, CHRNA2, CHRNA7, CKM, COL1A1, COL3A1, COMT, CPT2, CTNNB1, CTRB1, CTSD, CXCL8, CYP1A1, CYP2E1, DAO, DHODH, DPEP1, DPP4, DRD1, DUOX2, EDN1, EIF6, F10, F13A1, F2, F7, FASN, FTMT, GABRA1, GABRA2, GABRA3, GABRA4, GABRA5, GABRA6, GALE, GARS1, GATM, GCAT, GFAP, GFOD1, GLB1, GLDC, GLIPR2, GLRA1, GLRA2, GLRA3, GLUD1, GLUD2, GLYAT, GLYATL1, GNMT, GOT1, GOT2, GPHN, GPI, GPT, GPT2, GRIA1, GRIA2, GRIK2, GRIN1, GRIN2A, GRIN2B, GRIN2C, GRIN3A, GSTP1, GUSB, HEY1, HTR3A, IFNB1, IGF2, IKBKB, IL10, IL1B, IL4, IL6, ISYNA1, KCNH2, KCNMA1, KDR, KYNU, LCAT, LDHA, LDHB, LPL, LRP1, LTA4H, LTF, LYZ, MAOA, MAOB, MAT1A, MAT2A, MDH2, ME1, ME2, ME3, MGAM, MMP12, MMP8, MTR, MYB, NAGS, NCF1, NCOA1, NCOA2, NF1, NFKB1, NFS1, NOS1, NOS2, NOS3, NQO2, NR3C1, NR3C2, OAT, ODC1, OTC, P3H1, P3H3, P4HA1, P4HA2, PC, PCYT1A, PDE3A, PDHB, PFKM, PGR, PHYKPL, PIPOX, PKIA, PKLR, PLA2G1B, PLA2G2E, PLAU, PLG, PNP, PPIA, PPIF, PRKACA, PRKCA, PRKCB, PRKCG, PRKCZ, PRSS1, PRSS3, PTEN, PTGIS, PTGS1, PTGS2, PTPN1, PYGL, PYGM, RAC1, RB1, RELA, REN, RHO, RRM1, RXRA, SARS1, SCN5A, SDHA, SDS, SELP, SHMT1, SHMT2, SLC22A5, SLC25A10, SLC36A1, SLC6A2, SLC6A3, SLC6A9, SLC7A1, SLC7A4, SOD1, SRC, SUCLA2, TARS3, TAT, TERF1, TGFB1, TIMP1, TKFC, TNF, TOP2A, TPI1, TPO, TXNRD1, YARS2

Column: medi-102-e32846.nxml--Symbol
Caption: identified by the cytoHubba plugin and the top 10 targets were illustrated in Table **4**  The main topological characteristics of the top 10 core targets arranged by degree valueAKT1TNFIL1BIL6PTGS2CASP3IL10SRCCATNOS3
Genes (10): AKT1, CASP3, CAT, IL10, IL1B, IL6, NOS3, PTGS2, SRC, TNF
